Paper: PMC7950113 (part 7 of 9)
Source: Rummagene, which extracts columns of genes from supplementary tables. Genes are given as human symbols even where the study used another organism, and not in the table's order.

Column: mmc4.xlsx-13-A2234D_-_Summary-Unnamed_1
Caption: Supplemental Table S3
Genes (2284): AAAS, AACS, AARS1, AARS2, AASDHPPT, AASS, ABCB1, ABCB7, ABCD3, ABCE1, ABCF1, ABCF2, ABCF3, ABHD10, ABRAXAS2, ACAA2, ACACA, ACADM, ACADSB, ACAT1, ACAT2, ACBD3, ACIN1, ACLY, ACO2, ACOT1, ACOT7, ACOT8, ACOX1, ACP1, ACSF3, ACSL3, ACTB, ACTBL2, ACTL6A, ACTN1, ACTN4, ACTR1A, ACTR2, ACTR3, ADAM10, ADAR, ADAT3, ADD1, ADPRS, ADRM1, ADSL, ADSS2, AFDN, AFG2B, AFG3L2, AFTPH, AGK, AGPAT1, AGPS, AGRN, AHCY, AHCYL1, AHCYL2, AHSA1, AIFM1, AIMP1, AK1, AK2, AK6, AKAP1, AKAP12, AKAP13, AKAP8, AKR7A2, AKT1, AKT1S1, AKT2, AKT3, ALB, ALDH18A1, ALDH1A2, ALDH1B1, ALDH3A2, ALDH4A1, ALDH5A1, ALDH7A1, ALDH9A1, ALDOA, ALDOC, ALG1, ALG2, ALYREF, AMPD2, ANAPC7, ANK2, ANK3, ANKHD1, ANKIB1, ANKLE2, ANKRD17, ANKRD52, ANKS1A, ANLN, ANP32E, ANXA1, ANXA11, ANXA2, ANXA3, ANXA4, ANXA5, ANXA6, ANXA7, AP1G1, AP1M1, AP1S2, AP2B1, AP2M1, AP3B1, AP3D1, AP3S1, APAF1, APBA2, APEX1, API5, APIP, APLP2, APMAP, APOD, APPL1, APRT, ARCN1, ARF4, ARF5, ARFGAP1, ARFGAP3, ARFGEF3, ARG1, ARGLU1, ARHGAP17, ARHGAP21, ARHGDIA, ARHGEF1, ARHGEF2, ARHGEF5, ARID1A, ARIH1, ARIH2, ARL2, ARL3, ARL6IP5, ARL8B, ARMC6, ARPC2, ARPC4, AS3MT, ASB6, ASCC2, ASCC3, ASF1A, ASNS, ASPH, ASPSCR1, ASS1, ATAD1, ATAD3A, ATAD3B, ATE1, ATG2B, ATG3, ATG4B, ATG7, ATG9A, ATIC, ATL1, ATL2, ATP13A1, ATP1A1, ATP1B3, ATP2A2, ATP2B1, ATP2B4, ATP5F1A, ATP5F1B, ATP5F1C, ATP6V1A, ATP6V1B2, ATP6V1H, ATPAF2, ATRIP, ATRN, ATXN10, ATXN2, ATXN2L, AUP1, AVEN, B3GALT6, BABAM1, BACH1, BAG2, BAG5, BAZ1B, BCAT1, BCCIP, BCL10, BCLAF1, BCR, BCS1L, BID, BIRC6, BLM, BMP1, BMS1, BOD1L1, BOLA2, BPNT1, BRF1, BRIP1, BTAF1, BTF3, BTF3L4, BUB1, BUB1B, BUB3, BYSL, BZW1, BZW2, C1QBP, C2CD5, C5orf22, CA2, CAD, CALCOCO1, CALM1, CALML5, CALR, CALU, CAMK2D, CAND1, CAND2, CANX, CAP1, CAPN1, CAPN2, CAPRIN1, CAPZA1, CAPZA2, CAPZB, CARM1, CARS1, CARS2, CASK, CASP14, CASP3, CASP8, CAST, CAT, CBR1, CBS, CBX3, CC2D1A, CCAR2, CCDC12, CCDC124, CCDC47, CCDC50, CCDC6, CCDC97, CCM2, CCPG1, CCT2, CCT3, CCT4, CCT5, CCT6A, CCT7, CCT8, CDC123, CDC34, CDC37, CDC5L, CDIPT, CDK1, CDK12, CDK2, CDK4, CDK5, CDK5RAP3, CDK6, CDK9, CDKAL1, CDKN2AIP, CDS2, CENPM, CEP170, CEP43, CEP55, CEP97, CFAP20, CFL1, CFL2, CHAC2, CHAF1A, CHCHD3, CHD1, CHD4, CHD7, CHD8, CHEK2, CHERP, CHID1, CHM, CHML, CHORDC1, CHPF, CHPF2, CHRNA5, CHST14, CHTF18, CHUK, CIAO1, CIC, CIP2A, CIRBP, CKAP4, CKAP5, CKB, CKMT1A, CLASP1, CLASP2, CLCC1, CLIC1, CLIC4, CLNS1A, CLPB, CLPP, CLPTM1L, CLPX, CLTA, CLTC, CLU, CLUH, CMAS, CMPK1, CNBP, CNDP2, CNN3, CNOT1, CNOT12, CNP, CNPY2, COCH, COG8, COL14A1, COLGALT1, COMT, COPA, COPB1, COPB2, COPE, COPG1, COPG2, COPS2, COPS3, COPS4, COPS5, COPS6, COPS7A, COPS7B, COPS8, COPZ1, COQ8A, CORO1C, CORO7, COTL1, COX5A, CPNE1, CPNE3, CPOX, CPSF1, CPSF2, CPSF3, CPSF6, CPVL, CRELD2, CRLF3, CRNKL1, CRTAP, CRYZL1, CS, CSDE1, CSE1L, CSK, CSNK2A1, CSNK2A2, CSNK2B, CSTF1, CSTF2T, CSTF3, CTBP2, CTDP1, CTNNA1, CTNNB1, CTNND1, CTPS1, CTSD, CTTN, CTTNBP2NL, CTU2, CUL1, CUL2, CUL3, CUL4A, CUL4B, CUL5, CWF19L1, CYB5R3, CYFIP1, CYFIP2, CYRIB, DAD1, DARS1, DARS2, DBN1, DBNL, DBR1, DCAF11, DCAF5, DCAF6, DCAF7, DCD, DCPS, DCTN1, DCTN2, DCTN5, DCTPP1, DDB1, DDI2, DDOST, DDRGK1, DDX1, DDX17, DDX19B, DDX21, DDX23, DDX39A, DDX39B, DDX3X, DDX42, DDX46, DDX47, DDX5, DDX50, DDX55, DDX56, DDX6, DEK, DENND4A, DENR, DERA, DFFA, DGKH, DHCR24, DHCR7, DHRS7, DHX15, DHX16, DHX30, DHX34, DHX36, DHX38, DHX57, DHX9, DIABLO, DIAPH1, DIAPH3, DICER1, DIDO1, DIP2B, DIS3, DLAT, DLD, DLGAP5, DLST, DMAC2, DNAH5, DNAJA1, DNAJA2, DNAJA3, DNAJB1, DNAJB11, DNAJB12, DNAJB2, DNAJB6, DNAJC10, DNAJC11, DNAJC2, DNAJC3, DNAJC7, DNAJC9, DNM1L, DNM2, DNMT1, DNTTIP2, DOCK11, DOCK7, DPH1, DPH2, DPM1, DPP8, DPYSL2, DPYSL3, DPYSL5, DRG1, DRG2, DSC1, DSC2, DSC3, DSG1, DSG2, DSP, DTL, DTYMK, DUS1L, DUSP3, DUT, DVL2, DYNC1H1, DYNC1I2, EARS2, ECD, ECE2, ECH1, ECHS1, ECI2, ECPAS, EDC4, EDEM3, EDRF1, EEA1, EEF1D, EEF1G, EEF2, EEF2K, EFHD2, EFTUD2, EGLN1, EHBP1, EHD4, EIF1AX, EIF2AK4, EIF2B2, EIF2B3, EIF2B4, EIF2B5, EIF2D, EIF2S1, EIF2S2, EIF2S3, EIF3A, EIF3B, EIF3C, EIF3D, EIF3E, EIF3F, EIF3G, EIF3H, EIF3I, EIF3J, EIF3K, EIF3L, EIF3M, EIF4A1, EIF4A3, EIF4B, EIF4G1, EIF4G2, EIF4G3, EIF4H, EIF5, EIF5A, EIF5B, EIF6, ELAC2, ELAVL1, ELMO1, ELP1, ELP2, ELP3, ELP4, EMC1, EMC2, EMC3, EMC4, EMC8, EMD, EMG1, EML1, EML4, ENAH, ENO1, EOGT, EPB41L2, EPB41L3, EPHX1, EPPK1, EPRS1, EPS15, EPS15L1, ERAP1, ERCC3, ERCC6L, ERLEC1, ERLIN1, ERLIN2, ERO1A, ERO1B, ERP29, ERP44, ESPL1, ESYT1, ESYT2, ETF1, ETFA, ETFB, EXD2, EXOC2, EXOC4, EXOC7, EXOC8, EXOSC2, EZR, FABP5, FAF1, FAF2, FAM120A, FAM120B, FAM241A, FAM91A1, FANCD2, FANCI, FARSA, FARSB, FASN, FASTKD5, FBL, FBN2, FBXO2, FBXO22, FBXO30, FBXO9, FBXW9, FDFT1, FDXR, FEN1, FERMT2, FH, FHIP2A, FHL1, FIBP, FIGNL1, FKBP10, FKBP3, FKBP4, FKBP5, FKBP8, FKBP9, FLAD1, FLG, FLG2, FLII, FLNA, FLNB, FLOT1, FLOT2, FMR1, FNBP1, FOXRED2, FRG1, FSCN1, FTO, FTSJ3, FUBP1, FUBP3, FUCA2, FUS, FXR1, FXR2, G3BP1, G6PD, GABPA, GADD45GIP1, GALK1, GALNT2, GANAB, GAPDH, GAPVD1, GART, GATAD2A, GATD3, GBF1, GCLM, GCN1, GDI1, GDI2, GEMIN4, GEMIN5, GFM1, GFPT1, GFPT2, GGCT, GGH, GGNBP2, GID8, GIGYF2, GINM1, GINS1, GIT1, GIT2, GK3, GLA, GLDC, GLMN, GLOD4, GLRX3, GLUD1, GLUL, GMDS, GMPPA, GMPS, GNA11, GNA14, GNAI1, GNAI2, GNAI3, GNAQ, GNAS, GNAZ, GNE, GNL1, GNL2, GNL3, GNPAT, GNPDA1, GOLGA2, GOPC, GOT1, GOT2, GPATCH2, GPD1L, GPD2, GPHN, GPI, GPKOW, GPN1, GPN3, GPS1, GPX1, GRAMD1A, GRB2, GRHPR, GRIPAP1, GRPEL1, GRPEL2, GRSF1, GRWD1, GSDMA, GSK3A, GSK3B, GSN, GSPT1, GSPT2, GSR, GSTM2, GSTM3, GSTP1, GTF2B, GTF2I, GTF3C1, GTF3C3, GTF3C4, GTF3C5, GTPBP1, GTPBP2, GTPBP3, GTPBP4, GUSB, H2AX, H2BC21, H2BC26, H4C1, HACD2, HACD3, HACL2, HADH, HADHA, HADHB, HARS1, HARS2, HAT1, HAUS1, HAUS4, HAUS6, HAUS8, HAX1, HBS1L, HDAC2, HDAC6, HDDC2, HDGF, HDGFL2, HDLBP, HEATR5B, HECTD1, HECTD3, HELLS, HERC5, HEXB, HEXIM1, HGH1, HGS, HIBCH, HK1, HK2, HLA-A, HLA-B, HLA-C, HLA-G, HMGCL, HMGCS1, HMGN2, HMGN3, HMMR, HNRNPA1, HNRNPA2B1, HNRNPA3, HNRNPAB, HNRNPC, HNRNPD, HNRNPDL, HNRNPF, HNRNPH1, HNRNPK, HNRNPL, HNRNPM, HNRNPR, HNRNPU, HNRNPUL1, HNRNPUL2, HOOK1, HPF1, HPRT1, HRNR, HS1BP3, HSD17B12, HSD17B4, HSDL1, HSDL2, HSP90AA1, HSP90AB1, HSP90B1, HSPA14, HSPA1A, HSPA2, HSPA4, HSPA4L, HSPA5, HSPA6, HSPA8, HSPA9, HSPB1, HSPBP1, HSPD1, HSPH1, HTATSF1, HTRA1, HTRA2, HTT, HUWE1, HYOU1, HYPK, IAH1, IARS1, IARS2, IBA57, IDE, IDH1, IDH2, IDH3A, IFIT5, IFRD1, IGBP1, IGF2BP1, IGF2BP2, IGF2BP3, IK, IKBIP, IKBKG, ILF3, ILKAP, IMMT, IMPA2, IMPDH1, IMPDH2, INF2, INHBE, INPP5F, INPP5K, INTS2, INTS3, IPO4, IPO5, IPO7, IPO8, IPO9, IQGAP1, IQGAP2, IQSEC1, IRAK1, IRF2BPL, IRGQ, IRS4, ISYNA1, ITGAV, ITGB1, ITPA, ITPK1, ITPR3, IVD, JMJD6, JMY, KARS1, KAT7, KATNA1, KCMF1, KCTD12, KDM5C, KHSRP, KIF11, KIF1A, KIF1B, KIF1C, KIF2A, KIF2C, KIF4A, KIF5B, KIF5C, KIFBP, KLC1, KLC2, KPNA1, KPNA2, KPNA4, KPNA6, KPNB1, KPRP, KRI1, KRT1, KRT10, KRT13, KRT14, KRT15, KRT16, KRT17, KRT18, KRT19, KRT2, KRT33B, KRT4, KRT5, KRT6A, KRT6B, KRT6C, KRT76, KRT77, KRT78, KRT79, KRT8, KRT80, KRT85, KRT86, KRT9, KTN1, L2HGDH, LAGE3, LAMB1, LAMB2, LAMB3, LAMC1, LANCL1, LANCL2, LARP1, LARP4, LARP4B, LARP7, LARS1, LARS2, LAS1L, LASP1, LBR, LCMT1, LCP1, LDHA, LDHB, LDLR, LETM1, LGALS3, LGALS3BP, LGMN, LIMD1, LIN7C, LLGL1, LMAN1, LMF2, LMNA, LMNB1, LMNB2, LONP1, LPCAT1, LPL, LRBA, LRP1, LRP8, LRPAP1, LRPPRC, LRRC40, LRRC47, LRRC59, LRRFIP1, LRSAM1, LSG1, LSM1, LSM14A, LSM2, LTA4H, LTBP1, LTN1, LTV1, LUC7L, LUC7L2, LUC7L3, LUZP1, LYN, LYRM7, LYZ, MACF1, MACROH2A1, MAD2L1, MAEA, MAGED2, MAGT1, MALSU1, MALT1, MAMDC2, MAN2B1, MAOA, MAP1B, MAP1S, MAP2K1, MAP2K2, MAP2K3, MAP3K4, MAP3K7, MAP4, MAP4K4, MAP7, MAPK1, MAPK3, MAPK9, MAPRE1, MARCKS, MARCKSL1, MASTL, MAT2A, MAT2B, MATR3, MAVS, MBD3, MCCC2, MCM2, MCM3, MCM4, MCM5, MCM6, MCM7, MCMBP, MCU, MDC1, MDH1, MDH2, MDN1, ME1, ME2, MEPCE, MESD, MET, METAP2, METTL13, METTL2B, MFAP3, MFN2, MGA, MIA2, MIA3, MICALL1, MICU2, MIER1, MINDY3, MKRN2, MLEC, MLF2, MLH1, MMS19, MOCS2, MOCS3, MOGS, MON2, MPG, MPP2, MRE11, MRI1, MRPL11, MRPL18, MRPL39, MRPL43, MRPL45, MRPL47, MRPL9, MRPS2, MRPS21, MRPS26, MRPS28, MRPS5, MRPS9, MRTO4, MSH2, MSH3, MSH6, MSN, MSTO1, MT-CO2, MTA1, MTA2, MTA3, MTAP, MTDH, MTFP1, MTFR1L, MTG1, MTHFD1, MTHFD1L, MTHFD2, MTIF2, MTMR1, MTMR11, MTMR12, MTMR2, MTMR3, MTMR9, MTPAP, MTR, MTREX, MTX1, MVD, MYBBP1A, MYH10, MYH14, MYH9, MYL12B, MYO10, MYO1B, MYO1C, MYO1D, MYO1E, MYO5A, MYO5B, MYO6, MYO9B, MYSM1, N4BP1, NAA10, NAA15, NAA16, NAA25, NAA30, NAA35, NACA, NACC1, NADSYN1, NAE1, NAMPT, NANP, NANS, NAP1L1, NAP1L4, NAPA, NAPG, NARS1, NASP, NAT10, NCAM1, NCAPD2, NCAPG, NCAPG2, NCAPH, NCBP2, NCDN, NCKAP1, NCKIPSD, NCLN, NCSTN, NDC80, NDRG1, NDRG3, NDUFA10, NDUFA13, NDUFA2, NDUFAF3, NDUFAF4, NDUFS1, NDUFS2, NDUFS3, NDUFV1, NDUFV2, NECAP2, NEDD4L, NEDD8, NEFL, NEK3, NEK9, NELFB, NELFE, NEMF, NEMP1, NEU1, NEURL4, NFATC4, NFKB2, NFX1, NFXL1, NHERF1, NHLRC2, NIBAN1, NID1, NIFK, NIT1, NLE1, NLN, NME1, NMT1, NMT2, NNT, NOB1, NOC4L, NOL11, NOM1, NOMO2, NONO, NOP2, NPEPPS, NPLOC4, NPM1, NR2F2, NRAS, NRDC, NRDE2, NSF, NSFL1C, NSUN2, NT5C2, NT5DC2, NTMT1, NTPCR, NUCB1, NUCB2, NUCLEOLIN, NUDC, NUDCD2, NUDT11, NUDT4, NUDT5, NUMA1, NUP107, NUP133, NUP155, NUP210, NUP50, NUP93, NXF1, NXN, OAT, OCRL, OGA, OGFR, OGT, OLA1, OPA1, OPTN, ORC5, OS9, OSBP, OSBPL1A, OSBPL3, OSBPL8, OSBPL9, OSGEP, OTUB1, OTUD5, OTULIN, OXCT1, P3H1, P3H3, P4HA1, P4HA2, P4HB, PA2G4, PAAF1, PABPC1, PABPC4, PAFAH1B1, PAICS, PAIP1, PAIP2, PAK4, PANK2, PANK3, PAPSS1, PAPSS2, PARD3, PARG, PARK7, PARP1, PARP2, PATL1, PBRM1, PCBD1, PCBP1, PCBP2, PCDH7, PCDHGC3, PCK2, PCMT1, PCNA, PCSK5, PCSK6, PCYOX1, PCYT2, PDAP1, PDCD2L, PDCD4, PDCD5, PDCD6IP, PDCL, PDE12, PDE4D, PDE6D, PDHA1, PDIA3, PDIA4, PDIA6, PDK3, PDLIM5, PDS5A, PDXDC1, PDXP, PEF1, PEG10, PELO, PEPD, PES1, PEX14, PEX6, PFAS, PFDN2, PFDN4, PFKFB3, PFKL, PFKM, PFKP, PGAM5, PGD, PGK1, PGM2, PGM2L1, PGM3, PGP, PGRMC1, PGRMC2, PHAX, PHB1, PHB2, PHF8, PHGDH, PIK3R4, PIN4, PIP4K2A, PIP4K2B, PIP4K2C, PIP5K1C, PITHD1, PITPNB, PITRM1, PJA2, PKM, PKN2, PKP1, PLAA, PLBD2, PLCG1, PLD3, PLEC, PLEKHA1, PLEKHA5, PLIN3, PLOD1, PLOD2, PLOD3, PLRG1, PLS3, PLXNB2, PM20D2, PML, PMM1, PMM2, PMPCA, PMPCB, PMS1, PMS2, PMVK, PNN, PNO1, PNP, PNPLA6, PNPT1, POGLUT2, POGZ, POLA1, POLD1, POLD2, POLDIP2, POLE, POLR1A, POLR1B, POLR1C, POLR2A, POLR2B, POLR2C, POLR2E, POLR2H, POLR3A, POLR3C, POLRMT, POP1, POP4, POR, PPA1, PPA2, PPAN, PPAT, PPFIBP1, PPIA, PPIB, PPID, PPIL2, PPIL4, PPIP5K1, PPM1A, PPM1B, PPM1F, PPM1G, PPME1, PPP1CA, PPP1CB, PPP1CC, PPP1R12A, PPP1R14C, PPP1R7, PPP2CA, PPP2CB, PPP2R1A, PPP2R1B, PPP2R2A, PPP2R5E, PPP3CA, PPP3CB, PPP3CC, PPP4C, PPP4R1, PPP4R2, PPP4R3A, PPP5C, PPP6C, PPP6R1, PPP6R2, PPP6R3, PRC1, PRDX1, PRDX2, PRDX3, PRDX4, PRDX6, PREP, PRKAA1, PRKACB, PRKAR1A, PRKAR2A, PRKCA, PRKCD, PRKCI, PRKCSH, PRKDC, PRKRA, PRMT1, PRMT3, PRMT5, PROSER2, PRPF19, PRPF3, PRPF4, PRPF6, PRPF8, PRPS1, PRPS2, PRPSAP1, PRPSAP2, PRRC2A, PRRC2B, PRRC2C, PSAT1, PSEN2, PSMA1, PSMA3, PSMA4, PSMA5, PSMA6, PSMA7, PSMB1, PSMB2, PSMB4, PSMB5, PSMB6, PSMB7, PSMC1, PSMC2, PSMC3, PSMC4, PSMC5, PSMC6, PSMD1, PSMD11, PSMD12, PSMD13, PSMD14, PSMD2, PSMD3, PSMD4, PSMD5, PSMD6, PSMD7, PSMD8, PSME2, PSME3, PSME3IP1, PSME4, PSMG1, PSMG2, PSPC1, PTBP1, PTBP3, PTCD3, PTGR3, PTK2, PTMA, PTP4A2, PTPN1, PTPN11, PTPN12, PTTG1, PUF60, PUM1, PUS1, PUS7, PVR, PWP1, PXDN, PXN, PYCR2, PYGB, PYGL, QNG1, QSOX2, QTRT1, QTRT2, RAB10, RAB11A, RAB11FIP5, RAB13, RAB14, RAB18, RAB1A, RAB21, RAB27A, RAB2B, RAB30, RAB32, RAB35, RAB3D, RAB3GAP1, RAB3GAP2, RAB4A, RAB5A, RAB5B, RAB5C, RAB6A, RAB7A, RAB9A, RABEP1, RABGGTA, RABL3, RABL6, RACGAP1, RACK1, RAD17, RAD23A, RAD23B, RAD50, RALB, RALGAPA1, RANBP2, RANBP3, RANBP6, RANBP9, RANGAP1, RAP1B, RAP2A, RAP2C, RAPGEF1, RAPGEF6, RARS1, RARS2, RBBP4, RBBP7, RBM10, RBM12, RBM17, RBM22, RBM25, RBM27, RBM3, RBM39, RBM4, RBM41, RBM4B, RBMX, RCC1L, RCC2, RCN1, RCN2, RDH11, RDH14, RECQL, RECQL5, RELA, RETREG3, REXO2, RFC1, RFC2, RFC3, RFC4, RFC5, RFTN1, RGPD1, RHOA, RHOC, RHOG, RHOT2, RIF1, RIOK1, RIOK2, RIOX1, RIPK1, RLIG1, RLIM, RMDN3, RNASEH2B, RNF126, RNF20, RNF213, RNF220, RNF40, RNGTT, RNH1, RNMT, RNPEP, RO60, ROCK1, ROCK2, RPA1, RPAP3, RPIA, RPL10, RPL11, RPL13, RPL13A, RPL14, RPL15, RPL17, RPL18, RPL18A, RPL19, RPL22, RPL23, RPL26, RPL27A, RPL3, RPL30, RPL31, RPL35A, RPL36, RPL4, RPL5, RPL6, RPL7, RPL7A, RPL7L1, RPL8, RPL9, RPN1, RPN2, RPP38, RPS13, RPS14, RPS16, RPS17, RPS18, RPS19, RPS2, RPS20, RPS21, RPS25, RPS26, RPS27A, RPS28, RPS3, RPS3A, RPS4X, RPS4Y2, RPS5, RPS6, RPS7, RPS8, RPS9, RPSA, RPUSD1, RRAGA, RRAGB, RRAS2, RRBP1, RRM1, RRM2, RRP1, RSL1D1, RTCA, RTCB, RTRAF, RUFY1, RUVBL1, RUVBL2, SAAL1, SACM1L, SAE1, SAFB, SAFB2, SAMHD1, SAP18, SAR1A, SAR1B, SARM1, SARNP, SARS2, SART3, SATB2, SBDS, SBF1, SCAMP3, SCFD1, SCML2, SCRIB, SCRN1, SCYL2, SDF2, SDF2L1, SDF4, SDHA, SDHB, SEC11A, SEC13, SEC22B, SEC23A, SEC23B, SEC23IP, SEC24A, SEC24C, SEC31A, SEC61A1, SEC61B, SEC63, SEL1L, SELENOF, SEMA3C, SERBP1, SERPINB1, SERPINB12, SERPINB4, SERPINB6, SERPINF1, SERPINH1, SET, SETDB1, SF3A1, SF3A2, SF3A3, SF3B1, SF3B2, SF3B3, SF3B6, SFN, SFPQ, SFSWAP, SFXN1, SFXN2, SFXN3, SFXN4, SGTA, SH3GL1, SH3GL2, SH3GLB1, SH3GLB2, SHC1, SHCBP1, SHMT1, SHMT2, SHPK, SHTN1, SIN3A, SIRAL1, SIRT1, SIRT2, SKIC2, SKIC3, SKP1, SLAIN2, SLBP, SLC16A1, SLC1A5, SLC25A1, SLC25A10, SLC25A11, SLC25A13, SLC25A20, SLC25A22, SLC25A24, SLC25A4, SLC25A5, SLC25A6, SLC27A4, SLC2A1, SLC3A2, SLC4A1AP, SLFN11, SLIRP, SLK, SMARCA4, SMARCA5, SMARCB1, SMARCC1, SMARCC2, SMARCE1, SMC1A, SMC2, SMC3, SMC4, SMCHD1, SMS, SND1, SNRNP200, SNRNP40, SNRNP70, SNRPA, SNRPA1, SNRPD2, SNRPD3, SNW1, SNX17, SNX27, SNX4, SNX6, SNX9, SOD1, SORD, SORT1, SP1, SPAG5, SPAG9, SPART, SPATS2, SPCS2, SPDL1, SPG11, SPINDOC, SPNS1, SPTAN1, SPTBN1, SPTLC1, SRBD1, SRM, SRP14, SRP54, SRP68, SRP72, SRP9, SRPK1, SRPK2, SRPRA, SRPRB, SRRM2, SRRT, SRSF1, SRSF11, SRSF2, SRSF4, SRSF5, SRSF6, SRSF7, SRSF9, SSB, SSBP1, SSR3, SSRP1, SSU72, STAG2, STARD7, STAT1, STAT3, STIP1, STK10, STMN1, STOML2, STRAP, STRIP1, STRN, STT3A, STT3B, STUB1, STX18, STXBP2, STXBP3, SUCLG2, SUDS3, SUGT1, SULT1A3, SUMF2, SUPT16H, SUPT5H, SURF6, SYAP1, SYK, SYMPK, SYNCRIP, SYNGR2, SYNRG, SYVN1, TAB1, TACC1, TACC3, TAF15, TAGLN2, TANC1, TAPT1, TARBP1, TARDBP, TARS1, TARS2, TBC1D1, TBC1D15, TBC1D17, TBC1D20, TBC1D4, TBC1D9B, TBCB, TBCD, TBCE, TBL2, TBL3, TCEA1, TCEAL3, TCEAL4, TCERG1, TCOF1, TCP1, TDP2, TDRKH, TECR, TELO2, TERF1, TERF2IP, TES, TFAM, TFG, TFRC, TG, TGFBRAP1, TGM1, TGM3, THADA, THBS1, THEM6, THOC2, THOC3, THOC5, THOP1, THTPA, THUMPD1, THUMPD3, TIMELESS, TIMM17B, TIMM21, TIMM44, TIMM50, TIPRL, TJP2, TK1, TKFC, TKT, TLE1, TLN1, TLN2, TM9SF3, TMED10, TMED4, TMED7, TMED9, TMEM11, TMEM43, TMOD1, TMOD3, TMPO, TMSB4X, TMX1, TMX4, TNC, TNFAIP8, TNPO1, TNPO2, TOM1, TOMM20, TOMM34, TOMM40, TOMM70, TOP2A, TOP2B, TOR1A, TOR1AIP2, TOR1B, TP53BP1, TPI1, TPM3, TPM4, TPP2, TPT1, TRA2B, TRAF2, TRAP1, TRAPPC12, TRAPPC3, TRAPPC5, TRAPPC8, TRIM25, TRIM28, TRIM33, TRIM65, TRIP12, TRIP13, TRIP6, TRIT1, TRMT1, TRMT10C, TRMT112, TRMT1L, TRMT2A, TRMT5, TRMT6, TRMT61A, TRMT61B, TRMU, TRUB1, TSC1, TSC2, TSC22D2, TSEN2, TSFM, TSG101, TSLIG3A, TSLIG3B, TSN, TSNAX, TSPYL1, TSR1, TSR3, TST, TTC1, TTC13, TTC27, TTC39A, TTC4, TTF2, TTLL12, TUBA1A, TUBA1B, TUBA1C, TUBA3C, TUBA4A, TUBB, TUBB1, TUBB3, TUBB4A, TUBB6, TUBG1, TUBGCP2, TUFM, TUT4, TWF1, TWF2, TXLNA, TXLNG, TXN, TXNDC5, TXNL1, TXNRD1, TYMS, U2AF1, U2SURP, UAP1, UBA1, UBA2, UBA3, UBA6, UBAC2, UBAP1, UBE2E2, UBE2E3, UBE2K, UBE2M, UBE2N, UBE2NL, UBE2O, UBE2Q1, UBE2R2, UBE2S, UBE3A, UBE3C, UBE4A, UBE4B, UBL7, UBQLN4, UBR4, UBR5, UBR7, UBXN1, UBXN4, UBXN7, UCK2, UCKL1, UFD1, UFL1, UGDH, UGGT1, UGGT2, UHRF1, UIMC1, UMPS, UNC13B, UNC45A, UPF1, UPF3B, UQCRC1, UQCRC2, UQCRFS1, URGCP, URI1, USO1, USP11, USP14, USP15, USP19, USP24, USP34, USP39, USP47, USP5, USP7, USP8, USP9X, VARS1, VBP1, VCL, VCP, VDAC1, VDAC2, VIM, VPS13A, VPS16, VPS18, VPS26A, VPS26B, VPS29, VPS33A, VPS35, VPS36, VPS37C, VPS4A, VPS4B, VPS50, VPS51, VPS52, VRK1, WAPL, WARS1, WASF2, WASHC2A, WASL, WDHD1, WDR18, WDR26, WDR37, WDR41, WDR44, WDR45, WDR55, WDR62, WDR70, WDR73, WDR75, WDR77, WDR81, WDR91, WIPI2, WNK1, WRNIP1, XAB2, XIAP, XPO1, XPO5, XPO7, XPOT, XRCC4, XRCC5, XRCC6, XRN1, YARS1, YARS2, YBX1, YBX3, YES1, YOD1, YTHDC2, YWHAB, YWHAE, YWHAG, YWHAH, YWHAQ, YWHAZ, YY1, ZC3H15, ZC3HAV1, ZDHHC6, ZFYVE16, ZFYVE9, ZHX2, ZNF207, ZNF598, ZNF622, ZNF638, ZNG1A, ZNHIT6, ZRANB2, ZSWIM8, ZW10, ZZEF1

Column: mmc4.xlsx-13-A2234D_-_Summary-Unnamed_20
Caption: Supplemental Table S3
Genes (795): ACACA, ACBD3, ACLY, ACTB, ACTBL2, ACTN1, ACTN4, ACTR1A, ACTR2, ACTR3, ADAM10, AFTPH, AGRN, AKAP13, AKT1, AKT1S1, ALB, ALDOA, ALDOC, ALG2, ANK3, ANKLE2, ANLN, ANXA1, ANXA11, ANXA2, ANXA3, ANXA6, AP1G1, AP1M1, AP1S2, AP2B1, AP2M1, AP3B1, AP3D1, APAF1, APEX1, API5, APLP2, APOD, APPL1, APRT, ARCN1, ARFGAP1, ARFGAP3, ARG1, ARHGAP21, ARHGDIA, ARHGEF2, ARIH1, ARL3, ARL8B, ARPC2, ASPH, ATG2B, ATG7, ATG9A, ATL1, ATP6V1A, ATP6V1B2, ATP6V1H, ATXN2, ATXN2L, AUP1, B3GALT6, BAG2, BCL10, BIRC6, C2CD5, CALM1, CALR, CALU, CAND1, CANX, CAP1, CAPN2, CAPRIN1, CAPZA1, CAPZA2, CAPZB, CASK, CASP8, CAT, CBX3, CCT2, CCT3, CCT4, CCT5, CCT6A, CCT7, CCT8, CDK1, CDK12, CDK2, CDK5, CDK5RAP3, CEP55, CEP97, CHID1, CHORDC1, CHPF, CHPF2, CHST14, CIRBP, CKAP4, CKAP5, CLASP1, CLASP2, CLIC4, CLTA, CLTC, CLU, CLUH, CNN3, CNOT1, COCH, COG8, COL14A1, COLGALT1, COPA, COPB1, COPB2, COPE, COPG1, COPG2, COPS7B, COPZ1, CORO1C, CORO7, COTL1, CPNE1, CPNE3, CRTAP, CSNK2B, CTDP1, CTSD, CTTN, CTTNBP2NL, CUL1, CUL4A, CUL4B, CUL5, CYB5R3, CYFIP1, CYRIB, DBN1, DBNL, DCAF11, DCAF5, DCAF6, DCAF7, DCPS, DCTN1, DCTN2, DDB1, DDOST, DDX1, DDX17, DDX19B, DDX3X, DDX6, DENR, DERA, DHCR7, DHX9, DLGAP5, DNAJA1, DNAJA3, DNAJB11, DNAJB12, DNAJC10, DNAJC3, DNM1L, DNM2, DPYSL2, DPYSL3, DRG1, DSP, DTL, DVL2, DYNC1H1, DYNC1I2, ECE2, EDC4, EDEM3, EEA1, EEF2, EEF2K, EFTUD2, EHD4, EIF2AK4, EIF2S1, EIF4B, EIF4G1, EIF4H, EMD, EML1, EML4, EPB41L2, EPB41L3, EPPK1, EPS15, EPS15L1, ERAP1, ERLEC1, ERLIN1, ERO1B, ERP29, ERP44, ESYT1, EXOC7, EXOC8, EZR, FABP5, FAF2, FAM91A1, FBL, FBXO2, FBXO22, FBXO9, FKBP10, FKBP8, FLG, FLG2, FLII, FLNA, FLNB, FLOT1, FLOT2, FMR1, FOXRED2, FSCN1, FUCA2, FXR1, FXR2, GALNT2, GANAB, GAPDH, GBF1, GDI2, GEMIN5, GGH, GIGYF2, GLA, GLMN, GNA11, GNAI1, GNAI3, GNAQ, GOLGA2, GOPC, GPI, GSN, GSTP1, GTPBP2, GUSB, HAUS6, HAUS8, HAX1, HDAC6, HEATR5B, HEXB, HGS, HLA-A, HLA-B, HLA-C, HLA-G, HMMR, HNRNPA2B1, HNRNPC, HRNR, HSP90AA1, HSP90AB1, HSP90B1, HSPA14, HSPA1A, HSPA5, HSPA6, HSPA8, HSPB1, HSPD1, HSPH1, HTRA2, HTT, HUWE1, HYOU1, HYPK, IDH1, IFIT5, IGF2BP1, IGF2BP2, IMPDH1, IMPDH2, INPP5F, INPP5K, IQGAP1, IQGAP2, ITGAV, ITPR3, KATNA1, KIF11, KIF1A, KIF1B, KIF1C, KIF2A, KIF2C, KIF4A, KIF5B, KIF5C, KPNB1, KRT1, KRT10, KRT13, KRT14, KRT15, KRT16, KRT17, KRT18, KRT19, KRT2, KRT33B, KRT4, KRT5, KRT6A, KRT76, KRT77, KRT8, KRT80, KRT85, KRT86, KTN1, LAMB1, LAMB2, LAMB3, LAMC1, LANCL2, LARP1, LARP4, LARP4B, LARS1, LARS2, LASP1, LBR, LCP1, LDLR, LGALS3BP, LGMN, LIMD1, LLGL1, LMAN1, LPCAT1, LRP1, LRPAP1, LRPPRC, LRRFIP1, LSG1, LSM1, LSM14A, LSM2, LTBP1, LTN1, LTV1, LYZ, MACF1, MAEA, MAGED2, MAGT1, MAN2B1, MAP1B, MAP1S, MAP2K1, MAP2K2, MAP4, MAP4K4, MAP7, MAPK1, MAPK3, MAPRE1, MARCKS, MARCKSL1, MCM2, MDN1, MESD, MIA2, MIA3, MICALL1, MLEC, MMS19, MOGS, MPP2, MRPL11, MRTO4, MSN, MTA1, MYH10, MYH14, MYH9, MYO1B, MYO1E, MYO5A, MYO5B, MYO6, MYO9B, NAA10, NAA15, NAA16, NAA25, NAA30, NAA35, NAPG, NCAM1, NCKIPSD, NCLN, NCSTN, NDRG1, NECAP2, NEMF, NEU1, NHERF1, NHLRC2, NLE1, NOMO2, NSF, NSFL1C, NUCB1, NUCB2, NUMA1, OCRL, OLA1, OPTN, OS9, OSBP, OSBPL1A, OSBPL3, OSBPL8, OSBPL9, P3H1, P3H3, P4HA1, P4HA2, P4HB, PA2G4, PABPC1, PABPC4, PATL1, PCSK5, PCSK6, PCYOX1, PDCD6IP, PDIA3, PDIA4, PDIA6, PDLIM5, PDXP, PEF1, PFKL, PGM2, PGM2L1, PGRMC1, PHB1, PHB2, PIK3R4, PIP4K2A, PIP4K2B, PIP4K2C, PITPNB, PJA2, PKM, PKN2, PKP1, PLEC, PLOD1, PLOD3, PLRG1, PLS3, PMS2, PNN, PNP, PNPLA6, PNPT1, POGLUT2, POLD1, POLR2C, PPIA, PPIB, PPIL2, PPP1R12A, PPP2CA, PPP2R1A, PRC1, PRDX3, PRDX4, PRDX6, PRKCD, PRKCI, PRKCSH, PRPF3, PRPF4, PSEN2, PSMA1, PSMA4, PSMA5, PSMA6, PSMB1, PSMB5, PSMB7, PSMC1, PSMC2, PSMC3, PSMC4, PSMC5, PSMC6, PSMD1, PSMD11, PSMD12, PSMD13, PSMD14, PSMD2, PSMD3, PSMD6, PSMD7, PTK2, PTPN1, PTPN11, PTPN12, PUF60, PUM1, PXN, PYGB, PYGL, QSOX2, RAB10, RAB11A, RAB11FIP5, RAB13, RAB14, RAB18, RAB1A, RAB21, RAB27A, RAB2B, RAB30, RAB32, RAB35, RAB3D, RAB3GAP1, RAB4A, RAB5A, RAB5B, RAB5C, RAB6A, RAB7A, RAB9A, RABEP1, RAD23A, RALB, RANBP2, RANBP3, RANBP6, RANBP9, RANGAP1, RAP1B, RAP2A, RAP2C, RAPGEF1, RAPGEF6, RBM3, RBM39, RBM4, RBM41, RBM4B, RCN1, RCN2, RDH14, RFC4, RHOG, RIF1, ROCK1, RPL10, RPL11, RPL13, RPL13A, RPL14, RPL15, RPL17, RPL18, RPL18A, RPL19, RPL22, RPL23, RPL26, RPL27A, RPL3, RPL30, RPL31, RPL35A, RPL36, RPL4, RPL5, RPL6, RPL7, RPL7A, RPL7L1, RPL8, RPL9, RPN1, RPN2, RPS13, RPS18, RPS19, RPS21, RPS25, RPS26, RPS27A, RPS28, RPS3, RPS3A, RPS4X, RPS5, RPS7, RPS9, RRAGA, RRAGB, RRBP1, RSL1D1, RUFY1, SACM1L, SAR1A, SAR1B, SARM1, SART3, SCFD1, SDF2, SDF2L1, SDF4, SEC11A, SEC13, SEC22B, SEC23A, SEC23IP, SEC24A, SEC24C, SEC31A, SEC61A1, SEL1L, SERPINB1, SERPINB12, SERPINH1, SF3A1, SFN, SH3GL2, SH3GLB1, SHMT2, SIRT2, SKP1, SLAIN2, SLC2A1, SLFN11, SNX17, SNX27, SNX4, SNX6, SNX9, SORT1, SPAG5, SPAG9, SPG11, SPNS1, SPTAN1, SPTBN1, SPTLC1, SRP14, SRP54, SRP68, SRP72, SRP9, SRPRB, SRRM2, STOML2, STT3A, STT3B, STXBP2, SUMF2, SURF6, SYK, SYNRG, SYVN1, TACC1, TACC3, TAPT1, TARS1, TARS2, TBC1D17, TBC1D20, TBC1D4, TBCB, TBCD, TBCE, TBL2, TCP1, TDP2, TDRKH, TECR, TFAM, TFG, TFRC, TGFBRAP1, TGM1, THBS1, TLN2, TMED10, TMED4, TMED7, TMED9, TMOD1, TMOD3, TMSB4X, TMX1, TNC, TOM1, TOR1A, TOR1AIP2, TOR1B, TPM3, TPM4, TPT1, TRAP1, TRAPPC12, TRAPPC8, TSC1, TSC2, TSC22D2, TSG101, TUBA1A, TUBA1B, TUBA1C, TUBA3C, TUBA4A, TUBB, TUBB1, TUBB3, TUBB4A, TUBB6, TUBG1, TUBGCP2, TWF1, TWF2, TXNDC5, U2AF1, UBA1, UBQLN4, UGGT1, UGGT2, UPF3B, USO1, USP47, USP5, USP8, VBP1, VCL, VCP, VIM, VPS16, VPS18, VPS26A, VPS26B, VPS33A, VPS35, VPS36, VPS4A, VPS51, VPS52, VRK1, WASF2, WASL, WDR18, WDR41, WDR62, WDR70, WDR81, WDR91, WIPI2, XRCC5, XRCC6, YBX1, YWHAB, YWHAE, YWHAG, YWHAH, YWHAQ, YWHAZ, ZC3H15, ZFYVE16, ZFYVE9, ZNF622
